Paper: PMC9357191 (part 25 of 28)
Source: Rummagene, which extracts columns of genes from supplementary tables. Genes are given as human symbols even where the study used another organism, and not in the table's order.

Column: cir-22-0040_supplementary_tables_s1-s7_suppst1-7.xlsx-Supplementary_Table_S3-Unnamed_173
Caption: Click here for additional data file
Genes (471): TMEM119, SH2B2, ANKRD17, AFMID, H1-1, HDGFL1, FANCL, ZDHHC7, HMGXB3, BCL6, KLHDC1, MAFK, SKAP1, MRPL12, KIF2C, OTULINL, EMP1, WDR37, INHBA, CDC42EP2, PTCD3, ARRB2, TRIAP1, KLHL21, ASIC1, TMEM131L, MLXIPL, PLSCR1, TCOF1, AKAP1, GUCY2D, PCP2, SYCE2, ARHGAP17, PABPC1, ELOVL2, CALCR, FLYWCH2, MTSS2, EXTL2, MYCN, MYO9A, CLPB, TMBIM6, AKAP8L, TAP1, ZNF18, IFIT1, YBX1, LCP1, UBP1, MCRIP1, MAP1LC3A, DNM1L, LYN, PLEKHO2, ZDHHC14, MAP7, TSR3, LTBR, RRM1, CRYZL1, NEU2, TNFRSF1B, SATB2, CCL23, DNAJB4, GRIA1, MBNL2, IL2RB, SIRPB1, MCM8, KLHL11, TSR1, INPP5B, MITD1, RAB30, CARNMT1, DNMT1, ZPBP, CDKL1, MXD3, RGS12, HBS1L, WDR89, PCYT1A, EEF1AKMT1, PLAUR, DRAP1, NOC3L, ACTN4, LYPD6B, CAMKK1, AKT1S1, PMF1, PLEKHO1, ACSL5, S100A13, KIF22, CCSER2, TUT4, PTAFR, FOSL2, TMEM219, ATG4D, NRIP2, PDCD1, FCER1G, TGFA, ETHE1, ATOX1, THEM6, SPRY4, GSTO1, CA2, MIGA1, NHERF1, ATP10A, DNA2, KLC2, GBP6, PURA, NQO1, SLC22A17, FSTL1, SRI, AHR, ABCD4, TLL1, EEF2K, RBPMS, TMEM9B, SLC71A2, DCAF17, BANK1, IFNAR2, EFNA3, HLA-A, CERS6, MAP6, PPP1R16A, RAB11FIP3, LY6E, PKP4, LSM2, SGCB, USP48, TMPRSS2, IRAK4, ADGRG1, PARP8, FXYD6, TTYH3, EXOSC10, VEPH1, HPS1, RPS6KB1, FRAT2, FZD1, BRIX1, IRAK2, S100A6, MARVELD2, PDE2A, SMPDL3A, E2F5, COPZ2, UTRN, CAB39L, HCFC2, MR1, MKRN1, TBC1D4, RAPGEF2, ZNF404, PPM1H, SH3GL1, SAR1B, ZBTB7A, RUNX3, INSL6, EBP, BTBD1, KCNJ4, KCTD2, NDFIP1, LAMTOR1, RPE, HSF1, CCDC28B, HOXB4, LITAF, SPINT2, STXBP5, BIRC2, MMACHC, ITGB5, CEP97, CYP2D6, BCAT2, SYT2, RGS18, CCNH, TENM1, ITIH5, CYB5D2, IL21R, CEP128, QRICH1, PTGS1, COPS4, HSP90AB1, ZBTB2, KCTD12, AFAP1L2, ZFP37, DHX33, OASL, CXCR3, OTULIN, NFE2L3, STK4, SERTM1, SELENOO, SLC30A4, NEMF, SGK3, CALB1, IRF2BP2, MNS1, RC3H1, CEL, RINL, PPL, PUS10, NANS, PSMC2, BST2, ELOA, ANGPTL4, CLEC5A, VSTM2L, LRTOMT, RBL1, DHX38, OSBP2, SFT2D1, GOLGA5, NAP1L1, NSFL1C, PCBP1, HIKESHI, PRMT1, MAD2L1, CHEK2, TSPAN32, SMYD3, CD83, MPV17, ATP1A1, TWF2, SLC10A3, PRMT3, DNMT3A, SASH1, EIF2A, WNK4, SEMA4A, NCCRP1, TBC1D16, ULK2, RAC2, RHBDD1, ABCF2, LIPT1, GMPPA, CMSS1, RAB17, KLK8, F2RL2, PAX3, WDR47, LCN2, FILIP1L, ADRB2, MSH3, ZNF335, PPP1R18, SLC25A5, KIF14, MUC13, GON4L, TRAFD1, DPY19L1, PDSS2, REG3G, ADCY4, CD160, ACADL, MGST2, ABCA12, GSN, VCL, TRANK1, HNRNPLL, AKAP10, C9orf78, COPZ1, ZAN, UBE2C, DDA1, P4HA2, CENPM, ZNF385A, FGL2, MZT2B, PTGR1, BMAL1, TSPAN4, RAB11FIP4, SLC12A7, VAMP2, KRABD3, ELOVL1, SRPK3, NCBP2, CAMK2A, EIF6, ZNF653, ERGIC3, TXN, TYW3, CEBPZ, MATN2, IQCC, CDK2, CBX6, OAS1, LONRF1, PSMC1, DGCR6, PRKD2, FAM162B, IL2RA, YPEL5, WDR90, WDR20, ATXN1, CHRNE, TFDP1, MTM1, ATF6, PGGHG, ZBTB22, MAN1A1, EPHX3, SIRT1, IARS1, CRCP, LDHB, LMBR1L, SULT2B1, RBM14, TP53BP1, SNRPA, AHSG, HLA-E, LMO2, PLPP1, DRAM1, POLR3K, UROS, FAM53B, ODF2L, AARD, TIFA, CHIC2, SRRM1, CAMSAP1, E2F6, ADAM10, GPR83, IFITM3, CAMKK2, MEF2A, GATD1, NSG2, ATP6V0D2, ZNF24, CKAP4, TRAM2, NINJ1, AGPAT5, NOXO1, FOSL1, SLC25A48, PPP2R1B, CIP2A, CLNS1A, ASPH, SUMF1, APOC2, ARID3A, SEZ6L, RBM47, YWHAB, PHLDA1, DLX1, RYK, MX2, AGPS, EIF3F, ST7, LYST, UFC1, PHLDA3, ROBO1, TUBB2B, E2F1, ZNF236, WLS, YKT6, SKAP2, ZNF512, ADRA1B, RSAD2, DUSP4, SNX17, KIAA1549, PRC1, RENBP, CKB, PHF14, AK3, MMP13, CHRNB1, EOLA1, GUCD1, ARAP2, CBR1, DTD2, ATP1B1, CYB5B, PDIA4, TMEM268, PTPN2, CTSL, PCNX2, GLTP, SYPL1, CENPN, PDE10A, ATP5F1D, IL6ST, ZNF821, CDKN2C, IDI1, ZSWIM1, CPOX, RLF, CDCA7, ANAPC1, POLR2H, SLC25A45, C6orf141, MPLKIP, NREP, PRTN3, SLC39A1, SKI, PFKM

Column: cir-22-0040_supplementary_tables_s1-s7_suppst1-7.xlsx-Supplementary_Table_S3-Unnamed_174
Caption: Click here for additional data file
Genes (462): MESD, CRCT1, HIVEP3, RGL1, PREP, DTD1, PIF1, SLC25A44, PCID2, EDDM3A, TMEM256, SH3GL1, HOXD3, ABHD5, ZFAND5, LYNX1, CD300A, NEDD4L, LMNA, PHF3, SLC4A2, NAPEPLD, RNF216, UCK2, TM2D1, PLEKHB2, TACC2, RSPRY1, IL17A, PMCH, TMC5, SSMEM1, GNAT2, ORMDL3, DENND2A, LHPP, MRPL34, TESMIN, SLC7A6OS, RALGPS2, COX16, ZBTB32, STRAP, RASSF2, DBI, RRAS, GRB2, SLC44A1, CHST12, ABHD16A, FBXW11, TMCO6, PFKP, MYO1C, VKORC1, TAP1, MYD88, GBP4, TNFRSF4, FSIP1, GRIA3, ATP10D, CD3G, ARL11, DIABLO, ABCB4, RHPN2, HNRNPH2, HAND2, LPCAT1, RORA, ADK, MRPS27, LAIR1, UBE2E1, EXT1, CASP4, IDH3A, GGT1, RNASEH2A, KPNA2, RIN2, IL4, RESF1, PRRC2C, RASA1, STOML1, CCDC171, ADCY4, PRLR, SCML2, EVI2A, HMGCR, PEA15, APOO, RASGRP2, PMP22, MTCH2, PLAGL2, ANKRD10, PRKCB, RORC, RIT1, TUBB2A, UHMK1, PCM1, IQGAP3, ZRANB3, PSME2, PAQR8, ZNF80, STON1, ARHGAP4, SERPINB1, MTARC2, SIDT2, GPRC5A, TTLL3, UBN2, RASGEF1A, KRT1, ZPBP, FOXO1, NDUFA13, FUT7, ARHGAP23, DNAJC7, SRC, GSPT2, SPATA6, SYCE2, STARD3, LINGO3, IFIH1, GGT5, TMEM161A, RFESD, CANX, IKBKE, NELL2, XYLB, HSD17B12, CALU, ELAC1, CXCR4, DNM1L, YIPF5, PIP4P1, NDUFA1, DHPS, DOCK11, UBE2V2, EED, ALYREF, ARL5B, S1PR5, ARHGDIB, TMEM9, CMC2, WDR41, ZNF557, PLEKHA5, DNAI3, CRBN, ACP2, DDX41, BTG3, KCTD12, GPR183, KCNK10, EHBP1L1, TYMS, SYTL1, ENSA, KANSL3, RHOB, KCNJ8, OXCT1, ACTR3, NR2F6, JRK, RPRD1A, SFN, GNPDA1, LACTB2, ADGRL1, FAM53C, SIPA1L1, RAC3, PPP3CC, ELMO2, EVL, FAM241A, CASP7, RRM1, SLFN13, RPP21, DDX1, CCDC28B, ATP8A1, EPM2AIP1, PIMREG, RSAD1, AMACR, KHDC4, SERINC3, APLN, DNAJB4, KEAP1, COL13A1, OXR1, VWA5A, SLA, ADGRG5, ANXA1, PARP12, TIMP2, CNPY2, CLDN12, TARS3, IVD, EME1, CDK17, CPA3, BCL2A1, GCAT, PCGF5, CRADD, PLAUR, WNT11, NOTCH3, WASF2, SLC39A6, PEX2, VTI1B, LEFTY1, PDIA3, KLF2, TLR6, PLEKHA6, SLC16A1, RHBDF2, LPAR6, TMEM259, CACUL1, SBF2, MTHFD1, KPNA5, SMCO4, ZRANB1, SFMBT2, ZNHIT6, COX11, FCAR, PLA2G15, CDKN2AIP, ERG28, HR, RO60, EXOSC10, F5, CCL4, LCMT1, POLR2F, LPIN1, CNOT8, ZBTB26, SWAP70, ESM1, BLOC1S4, SGPL1, SOX11, EYA3, GNS, PELI1, BTG2, PLAC8, RIPOR1, ING4, RGS14, POP7, CBX3, BRS3, TPD52, SLC26A8, SYNGR2, POMK, C2, CEP43, TNFSF9, ME2, HK2, GPR160, KHNYN, BCL11A, PSAP, NMUR1, LGALS1, VDAC1, CYRIA, LPAR1, QTMAN, NCOA5, GPD1L, NRN1, GALK2, SCML4, USP34, RPS6KC1, EXOG, NCAPG2, FEM1B, FBXW7, PMPCB, GLO1, KCNF1, CCDC181, PTGS2, MCM7, GGA2, RAN, MCM5, CDCA8, CRYBB2, KLHL7, PPFIA4, MGST2, NDUFAF2, KLRD1, VSNL1, CPSF4, THOP1, TRIM39, AGTRAP, SH3YL1, MED26, SPOCK2, DNASE1L1, ITGAE, CCNE2, PDE4D, RNF2, ALDOC, GADD45G, NEIL3, TJP3, SEC23A, VSTM4, MED8, CD68, DMD, EZH2, CLIP1, LAG3, CNTRL, CAD, PRDX4, SEMA4F, NT5E, PCOLCE, ARHGAP44, ST3GAL4, SLC1A5, S100A1, PCYOX1, RPL14, MAN1A1, NOL7, LSM4, EAF2, GALNT1, MRPS24, MRPL17, DDX24, CSF2, WASHC3, RAG2, PUS7L, CRLF3, CDC25B, IL18, PDE9A, UBL4A, NCAPD3, FLI1, ERBB4, HOOK2, SH3PXD2B, WDR76, SLC7A5, NRARP, NIPAL3, RBM28, EBI3, RFC4, KIAA0930, SPAST, PPCDC, NOL6, FXR1, NDUFB9, SRF, LYPLA2, MAF1, TFPT, PSMB4, POMP, MCF2L, HILPDA, PSMB8, SNX24, SNX5, TSPO, SPDL1, MAP3K20, DNAJC10, TTLL12, RUNX2, ZC3H12A, ACOT9, ENO1, DUSP7, DPY30, MCM6, PLA2G4A, POLR3K, TMEM123, IL7R, FKBP2, NCK2, GLTP, GUCA2B, CLEC2D, TRPV2, USE1, ST3GAL2, GTF3C1, TRIM25, HYOU1, KRT86, CUTA, APEX1, DNMT3B, SMC2, MAPRE1, FOXH1, CNIH2, GPANK1, COX17, SH3BP2, PEAK1, EXT2, PAPOLG, TYROBP, ARMC7, GLIS3, KIF18B, FADS2, VAMP5, DDX19A, CHN2, NUP50

Column: cir-22-0040_supplementary_tables_s1-s7_suppst1-7.xlsx-Supplementary_Table_S3-Unnamed_175
Caption: Click here for additional data file
Genes (473): PCDHGA1, GGTA1, RGS3, ARL6, ST3GAL5, UBE2J2, VCAM1, HMGB3, FHL1, TXNIP, KDM5A, CTCF, RASSF5, CLCN4, MGME1, ZNF24, NDC80, FANCI, SGSH, PPP1R14B, ZNF766, SCAMP2, PDCD4, LMX1B, APIP, CRYGB, AGTR2, SMIM3, SEMA4F, MAU2, TOLLIP, PPP1R15A, ENC1, A1CF, MCM7, KLF6, ELP1, SLA, SMARCAD1, SOAT1, SLC17A7, FHL2, GREB1, ELF5, RAB7B, CARD16, ALCAM, BTF3, INS, ADAM9, SLCO3A1, POGLUT1, CEBPB, LAMC1, CD68, VRK1, KMT5A, RNMT, LYRM7, BET1L, PLAGL1, ZDHHC13, SCCPDH, MED19, BTG1, FDFT1, S100A6, RBM12, CD44, NRGN, ENPP1, REN, CCDC83, ZFYVE1, RBMXL1, FARP1, KPNB1, SMC4, YJU2, ADCY7, CBR4, TTLL10, DCT, DSG2, MRPL42, IL15RA, SLC10A3, PRPS2, ATP5MC2, POLG2, LRRC58, ADGRL4, ARL6IP6, ITGB8, AIDA, CEP97, DYRK1B, CYFIP2, SCN7A, BMPR1A, MAP4K4, CLIP1, TGFBR2, CYP24A1, ANKRD44, TMEM123, GRAP2, C11orf24, MTX1, SOCS5, SPSB3, ITM2C, DLX3, DERL1, DCK, TRAM2, ZNF507, NDUFS8, CLIP4, TGFBRAP1, FABP4, SIX6, TCF7L2, HEATR5B, MBD4, POLR3K, SETD7, AP2S1, MCM4, LMO7, RPAP1, ARHGEF10L, IDH2, IL33R, UST, GADD45B, MAB21L2, EXOC2, MED10, PRELID1, KIAA1549L, KCNQ1, ASB6, BST2, DDX39A, PTPN3, FGF19, GBF1, TMEM212, G6PD, ADAM2, CTSW, SERPINB9, ENOX2, SELENOI, LMO2, TOMM34, HDHD5, PDE6B, GALE, PLXNB3, NARS1, B3GNT2, CHI3L1, NFE2L1, PCDHB14, SIRPA, SCN4A, EPN2, TRIM47, MLX, SCMH1, IRF4, HHAT, ABHD5, RNF144A, ZBTB20, SLC39A6, ATP5IF1, PTPRCAP, UCP2, LAPTM4A, CSF2RB, SLC39A9, CASS4, FXYD5, ACOT13, SQLE, SFT2D1, LPCAT1, IFI27L2, LURAP1L, GFRA3, B2M, CIZ1, USP18, ASGR2, DDX24, SLC68A1, ERCC6L, AK7, DCBLD1, KLF17, GPR183, ITGB2, HHEX, CASP14, GMPS, KLHDC10, MLH1, CD58, SGO2, AMIGO2, SLC51B, RPL10, MYO1F, ZNF200, ARMC8, RPL39, MZB1, NPTXR, MATN3, CD180, PRRG4, C1orf162, MFSD1, TUBG1, SSR3, PSMA5, MARCO, PHF11, DLX4, TIPE1, U2SURP, PTPN1, RABGAP1, NECAB3, SLC75A1, RAB3C, DAG1, SLCO4A1, NUFIP1, STIM1, SLC27A4, CST3, MOCOS, GASK1B, ACKR3, SCAMP1, TECPR2, ENG, CRY1, CDC42EP2, C5orf15, ALG9, IDNK, LRRC47, PHC2, NDFIP1, CUTA, NLRC5, PEBP1, MTHFD1, HTR5A, CBX6, LPGAT1, NMNAT3, LATS2, PDAP1, SSX2IP, THBS1, RRM1, POP7, ACOT8, ARRDC3, SLC1A5, CLSPN, TFE3, GSPT2, KRT20, WIPF1, ACOT7, IGIP, SRA1, KCNAB2, AKR1B1, PTBP3, NPFF, MBD2, SPATA2L, CASP1, MICB, TLR8, PAQR7, SCPEP1, ARMC7, CDC73, RIBC2, BUB3, SLC22A25, ACADVL, BAMBI, HSD3B2, IDH3G, NUCB1, NMT1, IL18R1, MBNL1, CEP295, WIPI2, PHTF2, THRB, POLR3F, TSC22D2, UNC119B, TXLNA, EPSTI1, NOAZFP, RNF115, CHAC1, BAP1, NWD2, TEX2, SUPT4H1, SHOX2, ZAP70, RAD51, RHOC, ADGB, UNC13C, TINAGL1, COPS7A, SIT1, HCN1, CCR9, PECAM1, DOCK7, CELA2A, PFN2, KCNK13, VDR, QTRT2, RASD1, PSPH, SCAND1, ACSL1, PSME4, ATP6V1A, SAMD4A, ORC4, ILK, VMAC, MPHOSPH6, UBQLN1, PCMTD1, PRKCQ, LMNB1, GPATCH3, IPO4, FBXL8, PSMD13, AS3MT, LPP, MAP2, CTBP2, AGPAT3, RALGAPA2, PACS2, GLMP, IRF7, SLC35F2, RFC1, SREBF1, GOLPH3, DCTN5, SLITRK4, H3-4, RTN4RL1, PPM1B, C5orf22, SMC1A, RHOQ, UBE2E3, DNAJC9, SALL2, RNF122, TMOD3, CD48, NRIP2, ASNSD1, GLE1, STK39, WNT7B, TUFT1, STAU1, KLF2, CD6, CYB5B, GOLGA7, RPAIN, EED, CCR7, TREML2, BCL2L1, PSMB8, C17orf58, NAB2, MCOLN3, CCL4, BET1, GBP7, DCAKD, KAT6B, RORA, PIGA, AGRN, SYT17, NUDT19, RAB3IL1, TNRC6C, H1-0, CMC2, PIK3R5, TBXA2R, SERBP1, PRXL2B, HSPE1, CXCR5, SORBS3, ZNF101, PATZ1, TMEM31, CX3CL1, ERCC8, CCKBR, RBM33, HTT, LRP2, PTPRK, ANKFY1, RNF144B, LCP2, SPATS2L, GIMAP7, TAPT1, TET2, WDR81, SOCS4, RHOH, EZH2, JUN, DDR1, ZIC4, RCN1, RNASE11, MMD, BACH1, CSNK2B, HSDL2, NUDCD2, B3GALNT2, DNAI4, GRN, PRDX4, TNFRSF8, CALM1, SLC44A1, MYH7, MRPL20, GABRB3, RASAL1, EIF2B5, DDX18

Column: cir-22-0040_supplementary_tables_s1-s7_suppst1-7.xlsx-Supplementary_Table_S3-Unnamed_176
Caption: Click here for additional data file
Genes (469): ADGRG5, SERPINE1, POLR1C, MKRN2, OTUD6B, TMEM192, CBX6, RFK, BEND6, CDCA4, FRY, PAFAH1B1, N4BP2L2, PKP2, PTPRE, RASGRP2, USP26, DNASE1L2, MICALL1, MOSPD3, TMEM163, KANSL2, IRAK3, POLR3D, RNFT1, RUNX2, TGFB1I1, UNC13D, SLC12A2, AMMECR1L, MPZL1, PLEKHG4, KDM5B, SYF2, AEBP2, FOXP4, CCR9, KCNJ9, THUMPD2, LMO2, TP53RK, NIBAN2, NFKBIA, EXOC3L4, MOCS2, DCSTAMP, MTMR3, MEF2A, INHA, FAM163B, SCN4B, COQ10B, ABCD3, ZNF287, RRS1, H2AC11, ZC3H13, TSC1, OSTC, NRROS, ENG, NEXMIF, PIAS3, OSBPL8, CASP1, SLC19A1, TFAP2E, SSR2, TMEM86A, ALDH2, SYCE2, HOOK2, CD47, UTP25, LRRC1, TCIRG1, COX7B2, BET1, SPI1, EZH2, DYM, SLC25A19, FARSB, CCDC88A, ASPHD1, SNX18, CDCA8, EEF1E1, SYNE2, NRN1L, DYNLT2B, IL12RB2, TSPAN31, SPOUT1, MLF1, GNG10, TRAPPC14, IL2RA, ID2, CDKN3, CLEC3B, LAIR1, WASHC3, TACC2, PSMC3, HTR2B, LRIG2, TSPAN32, ELAVL4, PIGP, PDE4B, XCL1, RPL12, STRA8, PIK3IP1, ERCC5, IL9R, SMPDL3B, LTO1, ATOH1, CHMP6, CD86, SOCS3, TNFSF10, RAB4B, CNOT7, TPST2, NUP42, POU6F1, MCM10, ILDR1, ABI3, DNAH17, GAPDH, EIF2S2, SPATA16, PAM, LRRC8D, ANXA5, GAB1, SGCB, MYOM2, APOB, LSM2, PSKH1, RGS2, ARHGEF11, TNFSF11, RFC4, ELK3, ZNF79, ARHGAP5, BLVRB, SPIN4, SLC35D2, OAS3, NR1I2, TK1, TRIM22, PTCD1, MLKL, DDX10, L3HYPDH, STRN4, PBK, ACTL9, PCMTD2, OVGP1, TMEM9, RDH14, EXOSC1, GPR6, GSTZ1, SLC26A11, ENPP5, PER2, PEBP1, VIM, MRPL9, SRSF12, FAM234B, SNAP47, GTF2E2, MRPS25, RHBDL3, SCGB1A1, NCBP2, FOS, RPS3A, TENT5A, CLCN5, SLAMF7, SMUG1, GAS6, CIPC, INSL6, MICAL1, CCDC125, CCNF, HGS, TRIM41, PPM1B, FBXW7, KCNMA1, GATAD2A, PSMB10, RNF181, NXPH4, ALPG, SLC25A27, BLM, DHRS7B, C12orf60, POLR1B, TIGD2, IL17RC, GP1BA, DTX1, AS3MT, SFXN5, GPR151, PPP1R14B, SLK, UBE2K, EIF1, HIPK1, IL1RN, FKTN, FAM174C, PLEKHG6, ARHGAP33, PLA2G12A, DCAF8, ITGB4, APEH, MRPL39, TIMM8A, MRPL27, DENND2A, ATP6V1A, MRC1, RGS14, USP4, FSTL1, IRF9, TNFRSF1A, SMOX, HGH1, SKI, SMU1, NUDT11, TUBB, PDCL, MTFMT, RPS4X, ZEB2, SP140L, PRKD3, CMSS1, SPA17, ZC3H11A, NR3C2, SH3BGRL2, MAP3K4, GNA11, NXT2, TMEM268, SH2B3, ACVRL1, TAP1, ALAD, KBTBD11, TFAP2B, IGSF8, MYLK, TAF3, DAPK2, SAMD4B, WDR83OS, TINF2, MGRN1, FBXO21, FLT3LG, NFYC, CDK17, S100A10, KMO, RFC1, ARL1, PPIA, TRA2B, MMP13, TTLL4, ERP29, SOAT2, MCM2, PLCG1, SYNE1, KRT40, TMEM209, SLC7A8, CD55, TBL1X, RNF144A, ARF3, TEDC2, REXO2, TMA16, CLEC4E, CLIC1, CCDC22, RNPS1, RTP4, APOC2, PHF20L1, CYLD, ELOF1, METTL3, RFTN1, AGPAT1, CERK, LY86, PPT1, BCAP29, DLD, SOWAHC, RTKN, CLCA1, HSF4, SIPA1, BAK1, ACO2, RLIM, CEMIP, CXXC5, RAB1B, NOA1, IL7R, LY6E, NUDT7, CTSS, CHIC2, SLC24A4, GSTT1, GPR34, ANAPC15, EYA2, WDR76, MRPL45, VAX1, PIF1, UBE2E1, PIK3C2A, RHBDL2, IGFBP7, FAM120B, PPP2CB, ZNF562, COX6A1, LCE3B, TTK, P2RX4, INCENP, H2BC5, BAHD1, TGFBR2, CAMSAP2, TMEM138, ADD3, MSH3, SH2D1A, TNFAIP3, PRDM16, PCBP4, PNO1, AP3S1, TUT1, CMC2, DENND11, DMRTA1, P4HTM, HSPA1A, NOTCH4, PTPRZ1, SUSD4, RABGAP1L, GINS3, C1orf21, SRCAP, FLOT1, MUC2, SNX10, PARP14, CRAMP1, RNF123, DDT, IL1RAP, IL1R2, LST1, VPS50, RTTN, CES1, LITAF, MSRB1, ALDOA, CEACAM3, AP1G1, TSPYL2, MANF, HAAO, MRM3, HDHD3, MPHOSPH9, RECQL, PIK3CD, PASK, PTGR3, SP140, TET2, RAB4A, ADAMTSL4, PPP1R8, RCN3, CHD7, POLR2F, EDEM1, MAPRE2, FOXC1, ACBD4, CAMK2B, ADRB2, SPSB1, MRPS11, HYI, TAF1C, METRNL, PDE3B, MCFD2, CKAP4, PNKP, TESC, SMAD1, USP24, PUS7L, CBLB, UBN2, ATF2, CHMP4B, C2CD3, KRT15, RPGR, EPB41L2, B4GALT3, PDZK1, PKN2, PVRIG, MT2A, GP1BB, ATP2B1, VPS26B, CTPS1, ATP8B4, ETV6, SLC25A28, PSCA, TPT1, IGF2, SSB, PER1

Column: cir-22-0040_supplementary_tables_s1-s7_suppst1-7.xlsx-Supplementary_Table_S3-Unnamed_177
Caption: Click here for additional data file
Genes (472): PARP8, PNMA3, CHRM5, ACADSB, WNT7B, PLA2R1, DOT1L, SLC22A23, AHNAK, IL13, ASXL2, AURKA, NUSAP1, B3GALNT2, AIMP1, CACNG4, RPL30, LSM2, ADAM9, MDFIC, PDE7A, WDR82, ZNF697, TOB1, PTGES, HYI, ATP6V0E2, PDZD11, BEND3, GRIK1, HSDL2, ZNF207, RBM25, TMC8, ERO1B, HPCA, LPIN1, CALU, SERPINI1, TLE2, LPIN2, KIF1A, SLC6A12, ADGRG3, POLR1C, OCEL1, HS3ST4, OSBPL3, ITGA1, CASP4, TOR2A, DBN1, MOV10, DCAF4, SLC45A4, XRCC2, TCEANC, SIN3A, CCNB2, CCDC43, MYOZ2, CCL5, DACT1, NSMF, ZNF608, NUDT5, KANSL1L, TTC39A, MTHFD2, ATP6V1H, PDE7B, DAGLA, PMF1, CPLX2, TMEM41B, GOLGA7, LIPA, TAFA2, NR5A1, FNDC3A, EDEM1, MTUS1, ITGA5, KANSL2, NT5DC3, KAZALD1, ITGB1BP2, MAL, LRP3, HK2, TG, TMBIM4, NUP93, SNIP1, SMDT1, ALKAL2, PSMB11, NSUN5, API5, CXCR3, VDAC1, EVX1, CD36, SLC30A4, ITFG1, CD28, AMMECR1, MIS12, DLGAP5, FANCI, SLC4A8, PKD2L2, MAP4K3, P2RY10, FAM3C, KLF16, G0S2, MED9, KIF18A, MYO6, VPS4B, EPHX4, MYCBP2, PEA15, MYL1, TXNRD1, PERP, PBX4, KIAA0232, HAUS3, PPM1A, GALNT9, IRS1, SYMPK, SMAD1, CLIP2, TLR8, MYORG, CAPG, TCTA, HLA-DMA, ATF7, HEATR5A, MKLN1, OSGIN2, DHTKD1, MICU3, EVC, PPP1R7, IL12RB2, ITGB3BP, POLR3F, KIF20A, COQ10B, ENPP1, HSP90AA1, STK10, AP4E1, ATG9A, RYK, DNAJC17, PLEC, MAPRE2, DBP, RBL2, NFKBIA, ZBTB22, TPSAB1, HOXA7, HAO2, CLU, MPC2, IGF1R, PLBD1, GRIA3, TAF9, DORIP1, DNAJB5, AGXT, RASGRP2, DMAP1, CCNA2, TCF3, KRI1, UBA7, ITGB8, WDR55, CCNC, DPY19L3, NELL2, ZNF263, JPT1, ALG8, ACSL4, SIPA1L1, CYB5A, CD52, ZFAND5, TAF1A, NAE1, FEM1A, PCNA, PRKCH, UBE2E1, TTL, GBE1, RAP1A, ST8SIA5, CLRN3, TMPRSS3, EIF4G3, GRPEL1, C16orf54, CIB1, CGGBP1, BNC1, PFDN4, FZD5, ANKRD33B, SLBP, CHRDL1, SHISA5, WDR26, ATOSB, GPR87, JAZF1, ELAC1, SNRPN, ATXN7, WDR25, RNF144B, VAV2, RCCD1, SERPINB1, BTN3A3, SGPP2, BOLA3, ZNF367, HAT1, PLCG2, SLAMF7, HIGD2A, SEC31A, USP5, DIDO1, SUB1, CHCHD10, RCHY1, PROK2, AFF1, KGD4, ATG12, ZNF14, SRCAP, TPRKB, SDC4, SWT1, ERI2, ANKRD17, DUSP19, ASNS, HSPA8, CCDC59, SCMH1, ECI2, NHLH2, NOLC1, LRR1, BDKRB1, EIF3C, THBS3, ASGR1, ZFP36L1, TNIP1, UPF1, PREX1, PFDN1, CAPN13, DMTN, EPB41L5, SPTBN1, IL18R1, VSTM5, GPR160, TYW1, TMEM186, HOXA11, DIAPH1, ENTPD6, COX7A2L, DSCC1, FLT3LG, LYZL4, RSPH3, RTP4, GAR1, MTSS1, MYO1F, POLR1D, SARS2, ARHGEF1, CDC27, F2RL1, COQ8A, NEMP1, CKAP4, DIAPH3, SPECC1, RPS29, ETS1, PHTF2, PIP4K2C, PNPT1, PCOLCE2, MS4A10, PTGER1, CCHCR1, IL10RA, ATP6AP1, KCNK1, RPAP3, SGSM2, SESN3, PHKG2, PPIC, FANCG, RAB32, TUBA1B, SLCO4A1, DCK, MCM5, PRIM1, EHD4, KCMF1, HSD17B11, SEC22B, CD8A, TRIP13, TCFL5, URB2, AAK1, EIF4E3, PNISR, ATAD1, RND2, HOXC8, MRPL16, WBP2, DCBLD2, CST3, MTHFS, POLR2G, GALNT6, FXYD5, SCT, ZNF682, MAT1A, SKI, PRKCQ, THEMIS, MX2, GINS4, RGS4, PANX2, MTHFR, RRM1, SSC5D, EEF2, CACNG5, COPS2, STT3B, PROM1, HIKESHI, SPCS3, CDHR1, MIOS, NEDD9, CCR6, LMBRD1, VPS37B, ZNF597, TAP2, XRCC1, PARP4, CHST2, D2HGDH, EID1, PARD6B, CHURC1, DNAAF10, NCF2, RNF135, TSFM, SLC35A2, PSMC3IP, SH3BP1, TRIB2, LRRC3, ALKBH6, VMP1, PRDM15, BCKDHA, RPE65, FAM107B, IMMP1L, HVCN1, ASPM, TIMM17B, TRMT1, TOM1, TLE4, SLC1A5, CLN8, CHPT1, CCNB1IP1, MLF2, STUB1, PIMREG, PNRC1, PAPOLG, MPI, TYRO3, ARHGAP19, MRPS12, HSD17B8, UROS, CPEB2, SUN2, PDCL, NDUFB3, COL5A2, CPAP, ACAD10, B2M, CCNA1, RMND5A, N4BP1, INSL6, NELFA, ABCA2, POC1A, ACVR2A, GML, EVI2B, MTDH, CMC2, OR7A17, WSB1, PSMB9, MDN1, RALGAPA1, SUN1, MELK, IL21R, TLR2, HP1BP3, TNFRSF10D, PTGES3, CD79B, FOCAD, HOPX, CCDC6, SYT11, DIPK1B, ANXA2, PGAM1, ATPSCKMT, BAG3, EXD2, TRERF1, EPHA7, HIVEP2

Column: cir-22-0040_supplementary_tables_s1-s7_suppst1-7.xlsx-Supplementary_Table_S3-Unnamed_178
Caption: Click here for additional data file
Genes (467): PRKCZ, NRG2, SLC4A7, GPHN, NT5C, ZFYVE27, RNF38, MMP17, MMAB, SLC30A4, FOXB1, SDF4, NRP2, MTFR1, SASH3, ZNF518B, AASDHPPT, GSDMD, OXCT1, COG2, TMA7, GPR146, SETD7, KIFBP, PHAF1, TIMELESS, YPEL3, PRRC2B, SIPA1L2, HOXB2, OGFOD2, CCDC25, HLA-DQA1, BTN2A1, UBE2M, SOX2, PGAP1, NDUFB9, PAFAH1B2, TBC1D15, SMC2, CRYZ, ZDHHC22, BCAS2, AKAP11, MYO1H, TRIM22, RPN2, TECPR2, PPA1, CCT5, SERP1, PHTF2, ZWINT, TSFM, STK16, GPR18, PMPCB, KLHL11, C17orf58, HTRA1, PSMA2, MAN1C1, TACC3, HDAC3, MAD2L1, MMS19, SYNPO2L, CST7, ABHD10, CDT1, PPP4R3B, RAB40B, SNX16, ITGB1, MET, RNF213, CCDC77, ZFTA, ATP6V0B, DHX58, TAMALIN, TULP4, ODF2, TES, CASQ1, RGS1, ADGRL1, PPFIA1, NPNT, ACTN1, PALB2, HYCC1, PCTP, DMWD, CD7, MRPL37, GABRR2, GRP, HLA-A, SORCS2, SH3GL1, ANXA6, CDHR1, TCP1, ZFR2, SRSF2, COMMD8, MRPS15, CTDNEP1, FABP3, MYD88, BLVRA, THRAP3, ABCF3, RAB1A, FOXJ1, CD207, MCCC2, PKP3, CSF1, PAGR1, DDX24, SLC26A6, DDX31, ADSL, DOCK5, ARFIP2, TMC2, TM4SF1, NCEH1, PLEKHA6, CENPV, PEX26, SMYD2, BHLHE40, IQGAP1, KLHL17, LAD1, PPP1R14B, IGF1, NPC2, AUH, HJURP, KDELR3, BSG, PPM1D, REM2, HAO2, PECAM1, CTSH, PIK3R2, MAPK14, KRT13, CTNNBL1, PISD, TOB1, TNFRSF11A, KGD4, KLHL24, COQ7, TMEM243, SLC25A4, STX12, CNPPD1, DCUN1D1, NGLY1, VEZF1, ATRAID, XPNPEP2, LEPR, COQ8A, MDN1, AP3S2, NTRK2, MCM5, ZFP36L2, AMER2, FAU, KCNN4, SNAPC2, TDRD7, FOSL2, VRK1, TMEM61, ETV6, PSD2, SNX2, CISD2, GOLPH3, AGFG1, LAGE3, KCNAB1, ZNF200, HIF1A, SPRED2, TRIM26, ZCCHC9, SCUBE2, POMGNT2, NDUFB5, FABP7, SLC27A2, MAGEA4, LRRC27, MYF6, RALB, DDX28, STK38, GPR15, BOLA2, RWDD3, UQCC3, PDLIM5, FOXS1, PIH1D1, COL9A2, PATJ, ABCC1, TLR4, PRKCE, MCRIP2, CYB5R4, CRYL1, DGCR2, ATP6V0E2, VAMP5, CHD6, DDX50, GFOD1, ECEL1, CAPN12, ACSBG1, ENPP1, CEACAM3, PSMG1, ZCCHC12, FANCL, TPX2, RAB33B, RASA4, SNRPB2, MAGOHB, KRT78, PKNOX1, PJA2, HRH3, SRPK2, MBIP, HOXD13, PLS3, HTR3B, ACVRL1, NDUFAF1, TRAF1, SLC37A4, KIF16B, RNF123, RPL6, NDRG1, TERF1, FAM111A, TMEM184B, ABCE1, LHX4, PIM2, KPNA3, MAPK6, PHRF1, LYPD6B, ENOX1, ANTXR2, MON2, TPM3, HAT1, HOPX, METTL8, DMD, FAM8A1, CSGALNACT2, HOXD12, BAMBI, GADD45A, UBE2D2, PNN, KANSL2, CBLB, SUPT3H, DHX38, MAP4K3, SH3BP4, CYP4V2, C6orf62, GTPBP2, INPPL1, ZFP36L1, MX1, AKAP12, YBX1, PPOX, BAG4, GALNT18, RAI1, CDKN2C, LIG1, GATC, LMO1, IER3, CAVIN3, CMAS, FOSB, ZMYND10, ANKRD13A, PACRGL, IFT81, BEND4, DMPK, ANKRD28, SIN3B, ADCY7, TRIM52, FCHSD2, SERPINA5, TMT1A, TNNC2, ITFG1, FLVCR1, COX6A1, SNAP47, CBX3, SOX30, L3MBTL3, ANLN, SPATA6, CDC42EP2, ARHGAP11A, GPRC5B, PADI1, NCKAP1, CRHBP, KDM6A, RBM6, PSMA1, CCR2, OAZ3, MLXIPL, MOAP1, PROM1, GZMA, DHX8, ARHGDIB, RBPJ, SNRNP70, EML5, DCTN5, SSBP4, SLC7A3, CMTR1, GRN, METTL1, IFT70A, HSD17B2, ALKBH6, FAM169A, PTPRN, KLRG1, ZFPM1, IFNGR2, AOAH, YWHAB, CSTF1, ASPHD2, ITK, SOX3, RIPK3, NCK2, CLMN, MBD4, MYH11, ASTE1, BUD23, ASIC1, SGSH, COMMD10, GADD45B, TKFC, MRPL39, COPZ2, PRPS2, PTPN3, RPS9, ARK2C, PDZD11, POLR1B, CAD, PHYH, SLC18A2, CCL2, XDH, PLA2G4E, PSMB6, UQCC2, C19orf38, PFKP, YWHAQ, MBD6, SLC2A9, FAM111B, MEGF8, PDP2, SERPINB6, DIRAS2, EXOSC7, RAB11FIP5, HTR1E, TBC1D31, PIGF, IL6, ERG28, NME8, LY9, NFKBIZ, TMED5, ITPRIP, VPS4B, TAB2, TFRC, KHDRBS2, HDAC1, SERPINB1, PLSCR2, CFL2, IL22, PLPBP, SPICE1, ELOVL6, LRRC8D, CPA3, PRM2, RAD52, DUSP2, RPS7, RSBN1, PID1, ATP6V1H, NCF4, CD79A, SH3TC1, AP1G1, VWC2L, SAXO6, CSRNP2, ZNF322, ELOC, USP6NL, TMEM203, ALDH5A1, AGTPBP1, ZNF260, ASPM, PSMA4, UBXN1, RARS1, GAS2, STMN3, EPC2, HSPA1A

Column: cir-22-0040_supplementary_tables_s1-s7_suppst1-7.xlsx-Supplementary_Table_S3-Unnamed_179
Caption: Click here for additional data file
Genes (467): TP53I13, ETFRF1, ACTR3, CNPPD1, SLC4A11, CAPNS1, H2AC6, CFAP119, PCTP, MMP10, ACOT2, SIAH2, TSPAN6, TBX15, KCNB1, FAS, NELL2, UCK1, FBXO11, INMT, FBXO10, CEP78, RHBDL3, SLC66A3, FCHSD2, SFMBT2, GUK1, HDAC4, HNF4G, ARL6, TMEM234, DUSP1, AKNA, CLTRN, SFTPA2, MACROD1, TMED8, RGL1, ICOS, CIRSR, HIP1, SLBP, OSBPL3, UCHL3, DEPDC5, ABCG1, PRMT2IP, G0S2, MTAP, NUP210L, SMIM8, LIAS, CYP27A1, YARS1, REXO1, STX16, PML, CSTF2T, GART, PSMC3, RNF125, LUC7L, SERPINB9, DPY19L1, PARP14, RAB11FIP4, LMX1B, CAPN7, ADPGK, CCDC25, PHGDH, S100A4, RFC4, PRKCA, FERMT2, LAPTM4A, NCAM1, CELA2A, CNOT6, GPR183, CSNK1G2, SMARCAD1, MSI2, SLC25A53, CD84, ATAD2B, NFYA, ULK2, ACP1, TMEM59, LCP2, NTAN1, IWS1, LZTS2, TMEM259, SDC3, CASS4, HINT3, UTS2, CSRNP1, DYNLRB1, LYRM4, ANKRD55, NEDD4, HS6ST1, TMEM239, PLK4, TMEM170B, CCL19, TAF12, SKAP1, IDI1, IL2RG, VPS26B, ITPRIP, CASP7, NR3C1, ORM1, CENPE, PTPRE, NFASC, MFGE8, NHSL1, UBE2E3, HIGD1C, GRAMD4, RFC2, SLC17A9, CACNA1D, KLK8, TTK, ABCC5, PPP2R2A, POLR3K, CAPG, CDC123, COTL1, SYT10, ARHGAP29, CD160, ANAPC15, EIF2AK3, CPSF1, ZNF799, PHYHIPL, CCPG1, HAUS8, VRTN, CRHR1, H1-1, COPS4, ZNF236, GAS6, LMNA, PDCD2L, DTX1, PRSS23, TSPAN13, TGFB3, PALMD, IRF9, ZBTB39, GOLGB1, DHRS1, F7, TMEM67, PPP1R12A, PYCR2, SNRPD1, VDAC2, FASN, ADGRL1, NSG2, ZNF292, SPSB2, GPR19, KTN1, GLMP, PDSS2, MAT2B, COL5A1, AKR1B15, GPBP1, GPX2, UGCG, LPAR6, C4orf46, RAN, ORC3, FAM8A1, NMI, EPHA4, LAMB3, FIGN, MTRR, TMOD3, GZMK, ZNF556, MAP6D1, KRTAP4-6, SYVN1, UGGT1, VAMP4, RBM38, LY86, CMTM7, MMS22L, AHCYL2, BAG3, GYG1, KIF21B, SFRP5, P2RX3, PDCD5, PAPOLA, PITPNC1, BRMS1L, CLDN6, PRKCE, CCNG2, AMER2, RPS3, RALYL, CENPK, TMEM11, XPC, PLD3, TFF2, RHO, AJAP1, TIPIN, CDC42SE1, UBL3, WDR17, GLRX3, PPID, HEBP1, ARF4, TCF20, NXT2, CDKN1B, RABAC1, ARID1A, BMP2, FAM43B, CDKN1A, TPCN1, RETN, APOBEC1, YWHAH, LYVE1, VMP1, ORC6, NUAK2, CERS5, CCR7, TENT5C, QPCT, NDRG1, WDR49, SPTSSA, CCDC86, SYTL4, NR4A2, PTPN7, DYNLL2, DNAL1, PSMA1, SLC2A1, C1orf53, FRAT1, CCL13, ETHE1, RALGAPB, WWTR1, PHF21A, PRM2, FPR1, RPN2, ABHD14B, SH3BP5, RCC1, SPMAP2, ATP6V1C2, SPTBN1, LETMD1, KLF6, SULT2B1, ADGRB2, BST2, RAB30, ZNF711, CHEK2, GGCT, KIAA0753, DOCK9, TMEM52, ATP6V1B2, RHOQ, TACC3, AFTPH, MTG2, PRKACB, TUBB3, FUOM, APPL1, PRRG3, SLC39A4, JCHAIN, PTCH1, DENND4C, IL13RA1, RNF213, CYB5A, CA11, TMEM232, ATP12A, SACK1C, TEX264, SMIM3, H1-5, SV2A, GMIP, CDC42EP2, CMIP, FOXP1, ACYP2, TMEM97, TOMM40, TNFSF11, IKBKE, GPR146, E2F8, POLR2J, RCOR1, DDX18, LDLR, FBXW11, CDCA8, HES6, FAHD1, UCP3, ZZEF1, DEGS1, PRF1, ESM1, STARD10, ITPR1, TIMM9, TMEM258, POU6F1, GLIPR2, TRAF5, EZH2, CRISPLD1, PHF5A, TP53INP1, IL17RA, RABGAP1, OGFRL1, TOP2A, IFNAR1, KLC4, ABCA2, RAB10, RACK1, APEX2, LGALS8, CERT1, DCDC2, EPHA1, GPA33, INPP5K, BIK, SPC24, ARF6, KRT1, ZC3HAV1, NUP35, HILPDA, SCTR, H2AX, CASP4, PPIC, NELFA, CD38, IFI27L2, GPATCH11, DCAF10, SMPD2, ABCB1, ZKSCAN1, DDX27, USP14, TNFRSF8, MAK16, SOCS2, CD274, PPM1K, EXOC6B, BASP1, ANXA2, UMPS, LIPT1, GSK3B, MTUS1, NGRN, MTHFD1, PLEKHA1, TAL1, CYTH1, POLH, DAD1, PTPA, HAGH, IRF2, CALB1, FBXW4, FCER1G, CARMIL2, PFKP, ERICH1, ACTRT3, CHML, GTF2E1, COX6A2, SCAMP3, ENTPD6, MPO, PLEKHS1, SLC61A1, ATG101, TRIM34, DHRS7B, SUB1, POLR3E, FAM221A, USP11, ZNF408, FIRRM, RNH1, GSTM3, RCN1, IL1R2, TMEM87B, UBE2Z, DUSP3, RAP1GAP2, DPYSL5, GEMIN7, C1orf216, ATP1B1, ALPK2, NLRC5, CKAP2, ATG16L2, SMARCD1, ICAM2, RRP1B, RRM1, SRGAP3, KLHDC2, YBX3, NIF3L1, PEBP1, MSMO1, CNGA1

Column: cir-22-0040_supplementary_tables_s1-s7_suppst1-7.xlsx-Supplementary_Table_S3-Unnamed_180
Caption: Click here for additional data file
Genes (463): PILRA, GEMIN5, COMMD9, RHOBTB2, PPFIA1, RNF31, TTC23L, RXRA, STX11, MLLT11, AMER1, KIF21B, CHM, ZNF8, MRPS25, RSAD2, KCNC4, ATP10D, STK17B, UBASH3B, BSCL2, NDUFB5, SLPI, ADGRG3, TMEM150C, HHEX, FCGR2A, CCDC106, ANO1, KIF23, BLM, TXNIP, PLP1, PEMT, LTO1, PSMD9, PIGR, CELF1, AOC2, CREBRF, RASA1, REPS1, DMTF1, IFT25, NELFB, TTC33, S100B, SRM, MGA, EDC4, PDCD5, CDCA8, PRDM1, NR0B1, PNLIPRP2, REEP4, TMEM25, HPF1, OCIAD2, COL5A1, TIA1, PTGDR, PSMA1, SERPINA3, CD160, ZNF215, ELOVL6, BIRC2, ARFIP1, NUB1, SH3BP5, PAK1, ZFP36, CRTAM, SNCA, BICD2, PARP11, CCL4, CSF1, TNFSF10, SPATA2L, MPG, CASQ1, NUDT1, IRF9, ACAD8, RABGEF1, AKAP8L, HERC1, GTSF1, RAPGEF2, AIF1, GPM6B, CWH43, CLPS, AIFM1, ARRB1, BMPR1A, CRIP3, IPO4, GRK4, CSTA, CGN, CCNA1, BUB1, POLG, CATSPERT, CSF2, SMG1, PARK7, VAV2, FSTL3, DYNLL2, ACACB, CDC20, CDC23, CDK2AP1, RBM15B, NKX2-2, LOXL3, UBALD2, HAS1, PITX3, C6orf118, ACVR1B, PEX2, RASGRP2, RGS2, SLC8A2, CBX6, ANKRD7, CYBC1, ENG, FABP7, MPZL2, PSAT1, IFIT1, PPIF, LATS2, CNKSR1, PTPN13, CMC2, PSMC1, GCSH, FMNL3, DERA, PTX3, LHB, L3HYPDH, PADI4, SEMA3D, H4C13, UQCRFS1, DAP3, GFOD1, GNA12, PALM, ERP44, BEST1, ZNF213, P3H3, OSBPL5, TSR2, GPX1, GALNT11, PCYOX1L, CELSR1, IL1A, ZSCAN5A, PDGFB, NF2, SYNJ2BP, MTIF3, TAF2, ATR, CDC6, GALNT14, WDR48, TIMM17B, AP3S1, SMPD3, B4GALNT2, FBXW4, FGD5, TSR1, TCEA3, PGM1, TERF1, HAUS4, LTF, NFAT5, PARL, STX3, HCK, UCHL3, SORL1, CALM2, SMYD2, SARAF, SOX13, MAP3K2, CDCA3, LTBP1, RHOC, ADGB, FAABTP, CCR1, ATL1, RASA2, DUSP11, HOXC6, SLC6A9, TTC9, CNEP1R1, ETV5, NDE1, GK, HSPH1, CCR10, PTPN14, FLVCR1, IL15, NFKBIZ, TJP2, CYTL1, LSR, RAB11A, PDLIM4, GSDMD, ATF3, ABCA7, RAPGEF1, ANAPC5, LMF1, ADAP2, ATP13A2, TNNI1, DRC1, ITGB5, PHF5A, RCAN1, NAP1L1, GATA3, NR2C1, COPRS, ACSL4, SP110, CHMP5, APOBEC2, MLYCD, CHSY1, DEF8, GJA4, OTULINL, NGFR, KCNA3, IL6R, TCP1, PRRG4, P2RY4, MMP11, SEZ6L2, SGSM3, CAVIN4, TCEAL1, LASP1, ART1, MBP, PPP3CA, RBP4, ADD3, PINK1, MREG, RAD51AP1, PHF21B, SHD, TMX4, COPS5, HGH1, ELP3, SLFN12, EDEM3, SFR1, NFIL3, ACTL6A, CDH7, FXYD5, TUSC2, MRPS7, TNFRSF21, LRP1, TAF1B, SPINT2, ASCL2, ABCG2, TPPP3, AMZ2, CHST11, SH2D2A, NTRK2, GNGT2, CCND2, RANBP9, HSPA8, HJURP, RNF38, ZBTB25, MTHFD1L, AURKB, MPND, RRM1, TLR6, PRRT2, ARL4C, TSLIG1, HERPUD2, PLP2, TMEM131L, TMEM52B, MTR, IRAG1, RAP2B, KLHDC1, CASQ2, ALOX15, DCAF1, CXorf65, FIRRM, RAD9A, MAFF, CCR9, PKD2L2, THUMPD1, PSMB10, NHLRC2, CHST7, GMNC, DNAJC7, PPIH, PAXX, PRKAA2, CNTFR, LGALS1, FEM1B, DHRS1, CELF2, MYO1C, LY86, SLC27A1, DICER1, AP4S1, EZH2, CKS2, UBN1, TBL3, LBR, MDC1, MYLIP, NAMPT, NEDD9, GXYLT1, IFT88, RPS6KB2, DCTN4, ZFYVE26, PRDX1, ZNF7, TNFSF15, SOX4, GDPD5, METTL17, SAV1, AKIRIN1, SYPL1, HTR2C, JPT1, MIS18BP1, ENTPD6, IFRD2, SUPT20H, DDIT4, KIAA0930, SBDS, ERMN, EHD1, TDRP, IDE, RPL27, PXDN, SMIM14, U2AF1, NR1D2, LXN, TAP1, PCLAF, COPS6, GCAT, KCNN4, HSD17B14, CEL, LIMCH1, BRD3OS, CLIC4, ZNF217, ODAD4, ADGRL3, METTL25B, NFKB1, NCMAP, NUDT2, RSL24D1, MCM6, ZNF83, FBXW8, IL4I1, NLGN1, MINK1, GLUL, RACGAP1, MYO1B, FDX2, ACAD10, CHRD, RNF217, PDE10A, NUDT22, EMP3, STARD5, TLR2, PTPRA, S100A11, GDI1, TIMM17A, NBEAL2, ZNF394, FLG, ELF2, G0S2, AP3M2, SMAD5, FAM120C, HCFC2, ZNF821, IFI35, DYNC2I2, RGS5, KRCC1, TNIP1, KMT5A, ARPC5, SYN3, ZSWIM7, YAP1, PTPRS, ARRDC1, MACF1, ZNF233, TIMM9, GLI2, PIK3AP1, OSTN, CLCN5, PGD
